Paper: PMC7074502
Source: Rummagene, which extracts columns of genes from supplementary tables. Genes are given as human symbols even where the study used another organism, and not in the table's order.

Column: ol-19-04-3278.nxml--SIRT
Caption: (Table I), clinical stage (Table II), TP53 mutation status (Table III) and chemotherapy choice (**Table IV**)  Associations between elevated SIRT mRNA expression and overall survival of all patients with ovarian cancer, according to different chemotherapy methodsSIRT1SIRT2SIRT3SIRT4SIRT5SIRT6SIRT7
Genes (7): SIRT1, SIRT2, SIRT3, SIRT4, SIRT5, SIRT6, SIRT7
